Paper: PMC9863309
Source: Rummagene, which extracts columns of genes from supplementary tables. Genes are given as human symbols even where the study used another organism, and not in the table's order.

Column: nutrients-15-00270.nxml--Protein_ID
Caption: of different “thematic characteristics.” For example, the occurrence and statistical overrepresentation of individual proteins (**Table 3**)  Protein Enrichment Per Cluster 1INSADIPOQAPOEHPInsrPRKAA2Srebf1TNFCLUTFVIMCRPTTRAPOA4APOC3Apoa1B2MIrs1PON1PUM3Slc2a4VDRMFGE8LALBALYZCSN2LTFMfgE8IGHENT5C3ALOC112695262FGBLEPFGGLdlrNOS1Nos1TXNAPOBABCB1ABCC2ABCC3ABCG2CASP3GusbHSP90AA1IL10SLC15A1SLCO2B1AKT1MTORCrtc1SOD1TNFSF10
Genes (42): ABCB1, ABCC2, ABCC3, ABCG2, ADIPOQ, AKT1, APOA4, APOB, APOC3, APOE, B2M, CASP3, CLU, CRP, CSN2, FGB, FGG, HP, HSP90AA1, IL10, INS, LALBA, LEP, LTF, LYZ, MFGE8, MTOR, NOS1, NT5C3A, PON1, PRKAA2, PUM3, SLC15A1, SLCO2B1, SOD1, TF, TNF, TNFSF10, TTR, TXN, VDR, VIM
